Paper: PMC10029761
Source: Rummagene, which extracts columns of genes from supplementary tables. Genes are given as human symbols even where the study used another organism, and not in the table's order.

Column: fnut-10-1119274.nxml--PC-3_quercetin_I3C
Caption: p53 positive on the PCa protein interactome for each cell line was also examined (**Table 2**)  Cell-line-dependent linkages of most potent synergistic phytochemical combinations to prostate cancer genesBRCA1BRCA2CADH1CHK2KLF6NBN-pTENEPHB2MD1L1
Genes (5): KLF6, CHEK2, NBN, BRCA1, BRCA2

Column: fnut-10-1119274.nxml--DU145_equol_resveratrol
Genes (6): BRCA1, NBN, BRCA2, EPHB2, KLF6, CHEK2
